Paper: PMC12333230 (part 1 of 2)
Gene lists read by software from the paper's tables and supplementary files (Rummagene). Names were converted to human gene symbols, whatever the organism studied; row order is not kept.

Column: BLOOD_BLD-2024-026664-mmc3.xlsx-Table_S2A-Unnamed_13
Genes (939): ABCA3, ABCC1, ABHD6, ABT1, ABTB1, ACO2, ACSM3, ACTA2, ACTB, ACTG1, ACTL8, ACY1, ADAMTS17, ADAMTSL1, ADAP1, ADORA3, ADRB2, AHR, AIM2, AKAP8L, ALCAM, ALDH2, ALOX15, AMIGO2, AMPD3, ANG, ANGPT4, ANK2, ANKRD11, ANKRD30A, ANKRD33B, ANO6, ANP32E, ANTKMT, APOBEC3B, AQP4, ARHGAP17, ARHGAP22, ARHGAP25, ARHGEF18, ARID4A, ARID5B, ARL6IP1, ARL6IP5, ARMC3, ARMC9, ARRDC2, ART4, ASCL4, ASXL2, ATAD3A, ATF6B, ATP5PO, ATP6V0C, ATP8B1, ATXN2, ATXN7L3, AURKAIP1, AXIN1, B3GNT7, BAIAP3, BASP1, BCAR3, BCL2A1, BEGAIN, BLTP2, BRD2, BRSK1, BTBD16, BTF3, BTN2A2, BTN3A1, BTN3A3, C10orf105, C12orf57, C1GALT1C1L, C1QTNF12, C1orf105, C21orf58, C2CD2, C2orf81, C3AR1, C8orf33, C9orf72, CACNB4, CACTIN, CALHM6, CAMK2B, CAPN14, CAPNS1, CARMIL3, CASZ1, CBFA2T3, CCDC102A, CCDC200, CCDC28A, CCDC78, CCDC9, CCL4, CCNF, CCNG2, CCNI, CCR1, CD164, CD1A, CD27, CD53, CD74, CD82, CD86, CDC23, CDH1, CDK14, CDK2AP1, CDKAL1, CDKN1A, CDYL2, CEACAM1, CEMP1, CENPH, CENPX, CEP131, CEP192, CERS1, CFAP20DC, CFAP99, CHCHD2, CHD6, CHRNB2, CIITA, CIZ1, CLCN1, CLCN4, CLDN9, CLK1, CMA1, CNN2, CNNM4, CNOT12, CNP, CNRIP1, COA1, COQ2, COQ6, CORO2B, COX16, CPHXL, CPNE5, CPOX, CPPED1, CRAMP1, CRELD1, CREM, CSTF2, CTF1, CTNNBL1, CTSH, CTSO, CTTN, CUX1, CYC1, CYP24A1, CYRIA, CYTH1, DBNDD1, DCDC2B, DCP2, DCPH1, DDIT4, DDX20, DECR2, DENND10, DEXI, DGKD, DHFR, DHRS11, DHTKD1, DHX35, DIXDC1, DLG5, DLGAP5, DMXL2, DNAAF10, DNAAF8, DNAH1, DNAH8, DNAJB6, DNAJC10, DNAJC12, DNAJC13, DNMT3A, DOCK2, DOK4, DOT1L, DPH6, DPP7, DPP9, DRC11, DUSP10, DYNC1I1, E4F1, ECH1, ECI1, ECSIT, EDN1, EDN2, EEF2K, EEF2KMT, EGR3, ELK1, ELK3, ELOB, ELP3, EME2, EMID1, ENO4, ENPP3, ENPP6, ENTPD5, EPM2A, EPOP, EPS15L1, ERCC1, ERCC6, ERLIN2, ESCO1, ETHE1, EXD3, EXT1, EYA3, FAF1, FAM110A, FAM178B, FAM234A, FAM3C, FAM81A, FAM9C, FARSB, FBL, FBXL3, FBXO27, FBXO32, FBXO46, FBXO47, FBXO48, FBXW11, FCN1, FCN2, FCRL4, FFAR2, FGFR3, FGFR4, FGGY, FLNB, FLYWCH1, FMN1, FOSB, FOXK1, FRMD4A, FSCB, FTO, FURIN, FUS, FUT8, FYN, GAB3, GALNT8, GART, GAS7, GATAD2A, GATB, GATM, GBA1, GCLC, GCN1, GFER, GFOD1, GGT5, GLRX2, GLYATL1, GLYATL1B, GMEB1, GMPR, GNG13, GNG2, GNPAT, GNPTG, GOLGB1, GORASP2, GP6, GPATCH4, GPR132, GPR137B, GPR157, GPR65, GPR68, GPR82, GRAMD1A, GRIK3, GRIN2B, GSDMA, GSDMD, GSTA4, GTF2F2, H2BC21, H2BC5, H2BC6, H3C12, H3C4, H4C13, H4C3, H4C4, HAGH, HAGHL, HAPSTR1, HELZ, HEMGN, HERPUD1, HES1, HFE, HHEX, HIF1A, HIP1, HIVEP3, HK2, HLA-DMA, HLA-DMB, HLA-DOA, HLA-DPA1, HLA-DPB1, HLA-DQA1, HLA-DQB1, HLA-DRA, HLA-DRB1, HLA-DRB5, HMGCL, HMOX1, HNRNPH3, HPN, HSBP1, HSD17B10, HSD17B8, HTD2, HTR1F, HTR2A, HTR2B, HTR3A, HUS1, HVCN1, HYOU1, ICA1, ICAM1, IDS, IER2, IER5L, IFNGR1, IFT140, IFT38, IFT54, IFT81, IGSF10, IL17REL, IL22RA1, IL27RA, IL40, IL4I1, IL5RA, ILDR1, INMT, INPP5A, INPP5F, INSR, INTS2, INTS3, IPCEF1, IQCF6, IRF8, IRGC, IRS1, ISY1, ITGAM, ITGB2, ITGB3, ITPKC, ITPR1, ITPRIPL2, JAK1, JMJD1C, JMJD8, KATNAL1, KCNH8, KCNK12, KCNMA1, KCTD12, KCTD5, KDM4A, KDM5A, KIF16B, KIF2C, KLF12, KLHL31, KLHL32, KNOP1, KREMEN2, KRTDAP, LCN12, LDHAL6B, LENG1, LHX2, LLGL2, LMF1, LMNA, LMO2, LOC124906010, LOC400499, LONRF1, LOXL2, LPP, LRRC1, LRRC27, LRRC57, LRRFIP1, LRRN2, LRRN3, LRRN4CL, LRTM2, LSM4, LTA4H, LTB, LTBP4, LUC7L, LYRM1, LYSMD2, LYST, MACF1, MAD2L1BP, MALT1, MAN2A2, MAP2K2, MAP3K10, MAP3K5, MAP3K8, MAPK1IP1L, MAPK3, MAPK8IP3, MAX, MCCC2, MCM3, MCRIP2, MEAK7, MED23, MEI1, MEN1, METAP1, METTL26, METTL2B, MFSD6, MGAT5, MGLL, MGMT, MGP, MGST2, MINDY4, MKRN2, MKS1, MLST8, MMP9, MPG, MPV17L, MRPL12, MRPL28, MRPL44, MRPS21, MRTFA, MS4A12, MS4A7, MSH6, MSRB1, MTG2, MTHFD1L, MTHFS, MTMR4, MTRF1, MTSS1, MTTP, MTURN, MVB12A, MYBL2, MYCBP2, MYEOV, MYL2, MYL4, MYO1E, MYOM1, MZF1, NAA60, NAB1, NAGS, NAIF1, NAP1L1, NCMAP, NCOA3, NCOA5, NCOR2, NDE1, NECAP1, NEDD9, NEK6, NELFCD, NEMP2, NHSL1, NLRC3, NLRP11, NME3, NME7, NPAS1, NPFF, NPRL3, NPW, NR2E3, NR5A2, NRIP2, NT5C2, NTM, NTN5, NUBP1, NUBP2, NUDT16L1, NUMBL, NUP210, ODAD4, ODAPH, ODF2, OPA3, OPLAH, OPRM1, OR1F1, OR2A4, OXR1, P2RY12, PABIR3, PABPC4, PACSIN2, PADI1, PAFAH1B1, PALM2AKAP2, PAM16, PANK2, PAQR4, PAQR8, PARP11, PARP14, PARP16, PARVG, PDCD1, PDCD11, PDGFRA, PDLIM5, PDP1, PDPK1, PDZD8, PELI3, PER1, PER2, PEX26, PGAM5, PGBD2, PGBD5, PGP, PGRMC2, PHB1, PHLDA1, PHOSPHO1, PIBF1, PIGF, PIGQ, PIK3C2B, PIK3R1, PIP4K2A, PIP5K1A, PITPNC1, PKMYT1, PLA2G1B, PLA2G2C, PLCL1, PLEK, PLEKHO2, PLGRKT, PLPP3, PLXNC1, PM20D2, PMS2, POGZ, POLG, POLR3K, POU3F1, POU6F1, PPARG, PPCDC, PPFIBP2, PPIE, PPP1R15B, PPP1R17, PPP1R1B, PPP1R3B, PRAG1, PRDM7, PRDX3, PRKAB1, PRM1, PRMT2IP, PROK2, PRPF40A, PRPF40B, PRPS1, PRSS22, PRSS27, PRXL2A, PRXL2B, PSMB1, PSMD3, PTAFR, PTGS1, PTK2B, PTPN2, PTPN23, PTPN6, PTTG1IP, PUM1, PURG, PYCR3, QPCT, RAB11FIP3, RAB12, RAB1A, RAB22A, RAB29, RAB40C, RAB44, RAB8B, RABEP1, RAD51AP2, RAF1, RAI1, RASA3, RASD2, RASGRF1, RASL11A, RBBP5, RBM26, RBPMS2, RCAN1, RCBTB2, RETREG1, REXO5, RFC2, RFPL4AL1, RFT1, RFTN1, RFX2, RFX5, RGS20, RGS3, RGS9, RHBDF1, RHOBTB2, RHOQ, RHOT2, RIMBP2, RIN2, RIPOR2, RMC1, RMI2, RNF144A, RNF187, RNF43, RNF44, RNF6, RNPS1, RPEL1, RPF2, RPL23, RPL27, RPL29, RPL38, RPP38, RPRD1B, RPS14, RPS2, RPUSD1, RRAS2, RREB1, RRM1, RSPO4, RTF2, RTRAF, RUNX1, SAE1, SAMD10, SAMSN1, SCAF4, SCAF8, SCARB1, SCD, SCIMP, SCOC, SCYL3, SDF2L1, SDHAF1, SDK1, SELL, SENP2, SEPHS2, SEPTIN9, SERHL2, SERPINB6, SERPINE1, SERPINF1, SETD2, SFR1, SFXN4, SGK1, SH2B2, SH2B3, SH3BGRL3, SH3BP5, SH3PXD2A, SH3RF1, SHH, SHISAL2A, SHOC1, SKAP2, SLAIN2, SLC12A9, SLC1A1, SLC22A23, SLC25A19, SLC2A3, SLC30A1, SLC35H1, SLC3A1, SLC41A1, SLC4A7, SLC8A1, SLF1, SLX4, SMAD3, SMAD7, SMAD9, SMAP2, SMG9, SMIM10L3, SMIM20, SMPDL3A, SMS, SNAP47, SNN, SNRPB2, SNX8, SOCS1, SPATA2L, SPATC1L, SPINK2, SPRED1, SPRED2, SPRY2, SRCIN1, SRL, SRM, SRPX2, SRRM2, SRSF1, SRSF5, SSPN, STAMBPL1, STARD3, STK11IP, STOML1, STUB1, SUMF1, SUMF2, SUPT4H1, SUPT5H, SUSD1, SWAP70, SYMPK, SYNGR1, SYNGR3, SYT1, SYT2, SYTL2, SYTL4, TACC1, TAF4, TAF7, TBC1D24, TBL1XR1, TBL3, TCEANC, TCF20, TCF23, TDRD1, TDRD10, TEC, TEDC2, TELO2, TENT4B, TERF2, TERF2IP, TESK2, TFAP4, TFCP2, TFRC, TGIF1, THADA, THOC6, THY1, TIAL1, TIAM1, TIAM2, TIMM10, TINAGL1, TIPE2, TLE3, TLE4, TM9SF4, TMEM131, TMEM131L, TMEM163, TMEM170B, TMEM229B, TMEM243, TMEM247, TMEM39A, TMOD2, TNFAIP3, TNFRSF14, TNFRSF18, TOMM7, TOR4A, TP53I11, TP73, TPP1, TRAF3IP3, TRAP1, TRDMT1, TREH, TRHR, TRIOBP, TSC22D3, TSPAN18, TSR3, TSSK3, TSSK6, TTLL9, TVP23A, TXK, TXN2, TYW2, U2AF2, UAP1L1, UBALD1, UBE2G1, UBE2I, UBE2K, UBE2Q1, UBE2V1, UBE2V2, UBIAD1, UBTF, UFM1, UGCG, ULK4, UNKL, UPB1, UPF2, UQCC2, UQCC4, UQCRHL, URB1, UROD, USP12, USP2, USP7, UST, UTRN, VASN, VASP, VAV1, VCL, VGLL4, VPREB1, VPS25, VWA3B, WASF2, WDR1, WDR24, WDR93, WNT10A, XCR1, XKR6, XYLT1, YJU2B, YKT6, ZAP70, ZBTB25, ZBTB3, ZC3H12D, ZCWPW1, ZDHHC11, ZFAND6, ZMYND11, ZNF189, ZNF200, ZNF212, ZNF213, ZNF263, ZNF316, ZNF365, ZNF420, ZNF428, ZNF461, ZNF487, ZNF500, ZNF532, ZNF565, ZNF570, ZNF584, ZNF598, ZNF608, ZNF619, ZNF629, ZNF718, ZNF75A, ZNF875, ZNFX1, ZNRF2, ZSCAN12, ZSWIM4

Column: BLOOD_BLD-2024-026664-mmc3.xlsx-Table_S2A-Unnamed_14
Genes (940): ABCA3, ABCC1, ABHD6, ABT1, ABTB1, ACO2, ACSM3, ACTA2, ACTB, ACTG1, ACTL8, ACY1, ADAMTS17, ADAMTSL1, ADAP1, ADORA3, ADRB2, AHR, AHRR, AIM2, AKAP8L, ALCAM, ALDH2, ALOX15, AMIGO2, AMPD3, ANG, ANGPT4, ANK2, ANKRD11, ANKRD30A, ANKRD33B, ANO6, ANP32E, ANTKMT, APOBEC3B, AQP4, ARHGAP17, ARHGAP22, ARHGAP25, ARHGEF18, ARID4A, ARID5B, ARL6IP1, ARL6IP5, ARMC3, ARMC9, ARRDC2, ART4, ASCL4, ASXL2, ATAD3A, ATF6B, ATP5PO, ATP6V0C, ATP8B1, ATXN2, ATXN7L3, AURKAIP1, AXIN1, B3GNT7, BAIAP3, BASP1, BCAR3, BCL2A1, BEGAIN, BLTP2, BRD2, BRSK1, BTBD16, BTF3, BTN2A2, BTN3A1, BTN3A3, C10orf105, C12orf57, C1GALT1C1L, C1QTNF12, C1orf105, C21orf58, C2CD2, C2orf81, C3AR1, C8orf33, C9orf72, CACNB4, CACTIN, CALHM6, CAMK2B, CAPN14, CAPNS1, CARMIL3, CASZ1, CBFA2T3, CCDC102A, CCDC200, CCDC28A, CCDC78, CCDC9, CCL4, CCNF, CCNG2, CCNI, CCR1, CD164, CD1A, CD27, CD53, CD74, CD82, CD86, CDC23, CDH1, CDK14, CDK2AP1, CDKAL1, CDKN1A, CDYL2, CEACAM1, CEMP1, CENPH, CENPX, CEP131, CEP192, CFAP20DC, CFAP99, CHCHD2, CHD6, CHRNB2, CIITA, CIZ1, CLCN1, CLCN4, CLDN9, CLK1, CMA1, CNN2, CNNM4, CNOT12, CNP, CNRIP1, COA1, COQ2, COQ6, CORO2B, COX16, CPHXL, CPNE5, CPOX, CPPED1, CRAMP1, CRELD1, CREM, CSTF2, CTF1, CTNNBL1, CTSH, CTSO, CTTN, CUX1, CYC1, CYP24A1, CYRIA, CYTH1, DBNDD1, DCDC2B, DCP2, DCPH1, DDIT4, DDX20, DECR2, DENND10, DEXI, DGKD, DHFR, DHRS11, DHTKD1, DHX35, DIXDC1, DLG5, DLGAP5, DMXL2, DNAAF10, DNAAF8, DNAH1, DNAH8, DNAJB6, DNAJC10, DNAJC12, DNAJC13, DNMT3A, DOCK2, DOK4, DOT1L, DPH6, DPP7, DPP9, DRC11, DUSP10, DYNC1I1, E4F1, ECH1, ECI1, ECSIT, EDN1, EDN2, EEF2K, EEF2KMT, EGR3, ELK1, ELK3, ELOB, ELP3, EME2, EMID1, ENO4, ENPP3, ENPP6, ENTPD5, EPM2A, EPOP, EPS15L1, ERCC1, ERCC6, ERLIN2, ESCO1, ETHE1, EXD3, EXT1, EYA3, FAF1, FAM110A, FAM178B, FAM220A, FAM234A, FAM3C, FAM81A, FAM9C, FARSB, FBL, FBXL3, FBXO27, FBXO32, FBXO46, FBXO47, FBXO48, FBXW11, FCN1, FCN2, FCRL4, FFAR2, FGFR3, FGFR4, FGGY, FLNB, FLYWCH1, FMN1, FOSB, FOXK1, FRMD4A, FSCB, FTO, FURIN, FUS, FUT8, FYN, GAB3, GART, GAS7, GATAD2A, GATB, GATM, GBA1, GCLC, GCN1, GDF1, GFER, GFOD1, GGT5, GLRX2, GLYATL1, GLYATL1B, GMEB1, GMPR, GNG13, GNG2, GNPAT, GNPTG, GOLGB1, GORASP2, GP6, GPATCH4, GPR132, GPR137B, GPR157, GPR65, GPR68, GPR82, GRAMD1A, GRIK3, GRIN2B, GSDMA, GSDMD, GSTA4, GTF2F2, H2BC21, H2BC5, H3C12, H3C4, H4C13, H4C3, H4C4, HAGH, HAGHL, HAPSTR1, HELZ, HEMGN, HERPUD1, HES1, HFE, HHEX, HIF1A, HIP1, HIVEP3, HK2, HLA-DMA, HLA-DMB, HLA-DOA, HLA-DPA1, HLA-DPB1, HLA-DQA1, HLA-DQB1, HLA-DRA, HLA-DRB1, HLA-DRB5, HMGCL, HMOX1, HNRNPH3, HPN, HSBP1, HSD17B10, HSD17B8, HTD2, HTR1F, HTR2A, HTR2B, HTR3A, HUS1, HVCN1, HYOU1, ICA1, ICAM1, IDS, IER2, IER5L, IFNGR1, IFT140, IFT38, IFT54, IFT81, IGSF10, IL17REL, IL22RA1, IL27RA, IL40, IL4I1, IL5RA, ILDR1, INMT, INPP5A, INPP5F, INSR, INTS2, INTS3, IPCEF1, IQCF6, IRF8, IRGC, IRS1, ISY1, ITGAM, ITGB2, ITGB3, ITPKC, ITPR1, ITPRIPL2, JAK1, JMJD1C, JMJD8, KATNAL1, KCNA6, KCNH8, KCNK12, KCNMA1, KCTD12, KCTD5, KDM4A, KDM5A, KIF16B, KIF2C, KLF12, KLHL31, KLHL32, KNOP1, KREMEN2, KRTDAP, LCN12, LDHAL6B, LENG1, LHX2, LLGL2, LMF1, LMNA, LMO2, LOC400499, LONRF1, LOXL2, LPP, LRRC1, LRRC27, LRRC57, LRRFIP1, LRRN2, LRRN3, LRRN4CL, LRTM2, LSM4, LTA4H, LTB, LTBP4, LUC7L, LYRM1, LYSMD2, LYST, MACF1, MAD2L1BP, MALT1, MAN2A2, MAP2K2, MAP3K10, MAP3K5, MAP3K8, MAPK1IP1L, MAPK3, MAPK8IP3, MAX, MCCC2, MCM3, MCRIP2, MEAK7, MED23, MEI1, MEN1, METAP1, METTL26, METTL2B, MFSD6, MGAT5, MGLL, MGMT, MGP, MGST2, MINDY4, MKRN2, MKS1, MLST8, MMP9, MPG, MPV17L, MRPL12, MRPL28, MRPL44, MRPS21, MRTFA, MS4A12, MS4A7, MSH6, MSRB1, MTG2, MTHFD1L, MTHFS, MTMR4, MTRF1, MTSS1, MTTP, MTURN, MVB12A, MYBL2, MYCBP2, MYEOV, MYL2, MYL4, MYO1E, MYOM1, MZF1, NAA60, NAB1, NAGS, NAIF1, NAP1L1, NCMAP, NCOA3, NCOA5, NCOR2, NDE1, NECAP1, NEDD9, NEK6, NELFCD, NEMP2, NHSL1, NLRC3, NLRP11, NME3, NME7, NPAS1, NPFF, NPRL3, NPW, NR2E3, NR5A2, NRIP2, NT5C2, NTM, NTN5, NUBP1, NUBP2, NUDT16L1, NUMBL, NUP210, ODAD4, ODAPH, ODF2, OPA3, OPLAH, OPRM1, OR1F1, OR2A4, OXR1, P2RY12, PABIR3, PABPC4, PACSIN2, PADI1, PAFAH1B1, PALM2AKAP2, PAM16, PANK2, PAQR4, PAQR8, PARP11, PARP14, PARP16, PARVG, PDCD1, PDCD11, PDGFRA, PDLIM5, PDP1, PDPK1, PDZD8, PELI3, PER1, PER2, PEX26, PGAM5, PGBD2, PGBD5, PGP, PGRMC2, PHB1, PHLDA1, PHOSPHO1, PIBF1, PIGF, PIGQ, PIK3C2B, PIK3R1, PIP4K2A, PIP5K1A, PITPNC1, PKMYT1, PLA2G1B, PLA2G2C, PLCL1, PLEK, PLEKHO2, PLGRKT, PLPP3, PLXNC1, PM20D2, PMS2, POGZ, POLG, POLR3K, POU3F1, POU5F1B, POU6F1, PPARG, PPCDC, PPFIBP2, PPIE, PPP1R15B, PPP1R17, PPP1R1B, PPP1R3B, PRAG1, PRDM7, PRDX3, PRKAB1, PRM1, PRMT2IP, PROK2, PRPF40A, PRPF40B, PRPS1, PRSS22, PRSS27, PRXL2A, PRXL2B, PSMB1, PSMD3, PTAFR, PTGS1, PTK2B, PTPN2, PTPN23, PTPN6, PTTG1IP, PUM1, PURG, PYCR3, QPCT, RAB11FIP3, RAB12, RAB1A, RAB22A, RAB29, RAB40C, RAB44, RAB8B, RABEP1, RAD51AP2, RAF1, RAI1, RASA3, RASD2, RASGRF1, RASL11A, RBBP5, RBM26, RBPMS2, RCAN1, RCBTB2, RETREG1, REXO5, RFC2, RFPL4AL1, RFT1, RFTN1, RFX2, RFX5, RGS20, RGS3, RGS9, RHBDF1, RHOBTB2, RHOQ, RHOT2, RIMBP2, RIN2, RIPOR2, RMC1, RMI2, RNF144A, RNF187, RNF43, RNF44, RNF6, RNPS1, RPEL1, RPF2, RPL23, RPL27, RPL29, RPL38, RPP38, RPRD1B, RPS14, RPS2, RPUSD1, RRAS2, RREB1, RRM1, RSPO4, RTF2, RTRAF, RUNX1, SAE1, SAMD10, SAMSN1, SCAF4, SCAF8, SCARB1, SCD, SCIMP, SCOC, SCYL3, SDF2L1, SDHAF1, SDK1, SELL, SENP2, SEPHS2, SEPTIN9, SERHL2, SERPINB6, SERPINE1, SERPINF1, SETD2, SFR1, SFXN4, SGK1, SH2B2, SH2B3, SH3BGRL3, SH3BP5, SH3PXD2A, SH3RF1, SHH, SHISAL2A, SHOC1, SKAP2, SLAIN2, SLC12A9, SLC1A1, SLC22A23, SLC25A19, SLC2A3, SLC30A1, SLC35H1, SLC3A1, SLC41A1, SLC4A7, SLC8A1, SLF1, SLX4, SMAD3, SMAD7, SMAD9, SMAP2, SMG9, SMIM20, SMPDL3A, SMS, SNAP47, SNN, SNRPB2, SNX8, SOCS1, SPATA2L, SPATC1L, SPINK2, SPRED1, SPRED2, SPRY2, SRCIN1, SRL, SRM, SRPX2, SRRM2, SRSF1, SRSF5, SSPN, STAMBPL1, STARD3, STK11IP, STOML1, STUB1, SUMF1, SUMF2, SUPT4H1, SUPT5H, SUSD1, SWAP70, SYMPK, SYNGR1, SYNGR3, SYT1, SYT2, SYTL2, SYTL4, TACC1, TAF4, TAF7, TBC1D24, TBC1D7, TBL1XR1, TBL3, TCEANC, TCF20, TCF23, TDRD1, TDRD10, TEC, TEDC2, TELO2, TENT4B, TERF2, TERF2IP, TESK2, TFAP4, TFCP2, TFRC, TGIF1, THADA, THOC6, THY1, TIAL1, TIAM1, TIAM2, TIMM10, TINAGL1, TIPE2, TLE3, TLE4, TM9SF4, TMEM131, TMEM131L, TMEM163, TMEM170B, TMEM229B, TMEM243, TMEM247, TMEM39A, TMOD2, TNFAIP3, TNFRSF14, TNFRSF18, TOMM7, TOR4A, TP53I11, TP73, TPP1, TRAF3IP3, TRAP1, TRDMT1, TREH, TRHR, TRIOBP, TSC22D3, TSPAN18, TSR3, TSSK3, TSSK6, TTLL9, TVP23A, TXK, TXN2, TYW2, U2AF2, UAP1L1, UBALD1, UBE2G1, UBE2I, UBE2K, UBE2Q1, UBE2V1, UBE2V2, UBIAD1, UBTF, UFM1, UGCG, ULK4, UNKL, UPB1, UPF2, UQCC2, UQCC4, UQCRHL, URB1, UROD, USP12, USP2, USP7, UST, UTRN, VASN, VASP, VAV1, VCL, VGLL4, VPREB1, VPS25, VWA3B, WASF2, WDR1, WDR24, WDR93, WNT10A, XCR1, XKR6, XYLT1, YJU2B, YKT6, ZAP70, ZBTB25, ZBTB3, ZC3H12D, ZCWPW1, ZDHHC11, ZFAND6, ZMYND11, ZNF189, ZNF200, ZNF212, ZNF213, ZNF263, ZNF316, ZNF365, ZNF420, ZNF428, ZNF461, ZNF487, ZNF500, ZNF532, ZNF565, ZNF570, ZNF584, ZNF598, ZNF608, ZNF619, ZNF629, ZNF718, ZNF75A, ZNF875, ZNFX1, ZNRF2, ZSCAN12, ZSWIM4

Column: BLOOD_BLD-2024-026664-mmc3.xlsx-Table_S2B-Unnamed_13
Genes (1784): AAGAB, AASDH, ABCD1, ABHD15, ABHD17B, ABI1, ABL1, ABLIM1, ABRACL, ACAA2, ACACA, ACAP1, ACAP2, ACBD5, ACBD6, ACLY, ACOX3, ACSBG2, ACSF2, ACSF3, ACSL3, ACTB, ACTL8, ACTR3, ACY1, ACY3, ADA2, ADAM10, ADAM19, ADAM9, ADCY7, ADCYAP1R1, ADHFE1, ADIPOR2, ADK, ADPGK, ADPRM, AFF1, AFF2, AGA, AGFG2, AGO2, AGPAT3, AGRP, AGTPBP1, AGTRAP, AKAP10, AKAP13, AKAP19, ALCAM, ALDH1L1, ALDH3B1, ALDH5A1, ALDOA, ALOX5AP, AMD1, AMER1, AMMECR1, AMZ2, ANGPTL5, ANK3, ANKAR, ANKLE2, ANKMY1, ANKRD17, ANKRD28, ANKRD34A, ANKS1B, ANO10, ANP32B, ANXA11, ANXA6, AP1S2, AP2B1, AP2M1, AP3S1, AP4E1, AP5Z1, APBB1IP, APC, APCDD1, APLP2, APOA1, APOH, APOL2, APOO, APP, APPBP2, APPL1, APRT, APTX, ARFGAP2, ARHGAP12, ARHGAP15, ARHGAP17, ARHGAP30, ARHGEF18, ARHGEF3, ARHGEF37, ARHGEF6, ARID1A, ARID1B, ARID3A, ARID4B, ARID5B, ARK2N, ARL14, ARL15, ARL5A, ARL6IP5, ARLN, ARPC1B, ARPC3, ARPC5L, ARSG, ASAH2, ASB2, ASB7, ASNS, ASPH, ATAD1, ATAD3A, ATAD3B, ATF4, ATF5, ATF6B, ATF7IP, ATG13, ATG2A, ATIC, ATP10D, ATP11B, ATP13A2, ATP1A3, ATP2B1, ATP6V0C, ATP6V0D1, ATP6V1G3, ATP7A, ATP9B, ATXN7L3, AURKAIP1, AUTS2, B3GNT2, B4GALT6, BABAM2, BAK1, BARHL1, BASP1, BATF2, BAZ2B, BBX, BCAR3, BCAT1, BCKDHB, BCL11A, BCL2L11, BCL6, BCL7A, BCOR, BEND3, BICD1, BICRAL, BIN2, BIRC3, BLK, BMF, BMP10, BMP2K, BMP3, BNIP2, BORCS5, BPNT2, BRK1, BTBD19, BTK, C11orf24, C12orf75, C1GALT1, C1orf141, C1orf21, C21orf91, C2CD5, C2orf68, C5orf22, C6orf132, C9orf72, CAB39, CACNB1, CACYBP, CADPS, CALHM6, CALM2, CAMK2D, CAMTA1, CAND2, CANX, CAP1, CAPN14, CAPN7, CAPRIN1, CAPZB, CARMIL2, CASP6, CASP7, CBFA2T3, CBLB, CBX3, CBY1, CCDC117, CCDC126, CCDC192, CCDC200, CCDC25, CCDC34, CCDC6, CCDC66, CCDC73, CCDC82, CCDC85B, CCDC86, CCDC88C, CCND3, CCNG2, CCNY, CCR5, CCSAP, CD180, CD22, CD247, CD248, CD38, CD3E, CD47, CD48, CD5L, CD70, CD74, CD80, CD84, CD86, CD9, CDC40, CDC42EP3, CDC42SE2, CDCA5, CDH8, CDK13, CDK14, CDK15, CDK17, CDKL4, CDKN1B, CDKN2A, CDKN2B, CDKN2C, CDYL2, CEACAM1, CEACAM21, CELSR3, CENPF, CENPI, CENPM, CENPO, CENPV, CEP112, CEP120, CEP350, CEP83, CEP97, CERT1, CES5A, CFL2, CHAC1, CHAMP1, CHCHD1, CHD4, CHD9, CHKA, CHL1, CHMP2B, CHPF2, CHRAC1, CHST7, CIITA, CILK1, CIZ1, CKAP2, CKAP4, CKMT2, CLASP1, CLEC14A, CLEC3A, CLEC7A, CLINT1, CLIP1, CLSPN, CLTA, CLUH, CLVS1, CMKLR2, CMSS1, CMTM6, CNBP, CNNM4, CNOT4, CNOT6L, CNR1, CNST, CNTN4, COA6, COL9A2, COMMD1, COMMD7, COPS7A, CORO1B, COX11, COX7A2L, CPHXL, CPLANE2, CPQ, CRB2, CREB5, CREBRF, CRELD1, CRELD2, CREM, CRYGS, CRYZ, CSDE1, CSNK1A1, CSNK1E, CSPP1, CSRP1, CTBP1, CTDSP1, CTDSP2, CTNNA3, CTNNB1, CTNNBL1, CUL1, CUL2, CUL4A, CUX1, CXCL11, CXCR5, CXXC1, CXorf58, CYC1, CYP2D6, CYP2W1, CYP39A1, CYRIA, CYTH1, CYTH2, CYTH4, CYTIP, DAP, DAXX, DCAF10, DCAKD, DCK, DCLRE1B, DCUN1D4, DDAH2, DDB2, DDHD1, DDIT4, DDX1, DDX17, DDX19A, DDX21, DDX24, DDX6, DECR2, DENND1A, DENND1C, DENND3, DENND4A, DENND5A, DEPDC1, DEPDC1B, DERL2, DERL3, DESI1, DEXI, DHCR24, DHFR, DHRS12, DHRS7, DHTKD1, DHX40, DIAPH3, DIP2B, DIPK1A, DIPK2A, DLG2, DLG4, DLGAP4, DLST, DMAC1, DMAP1, DMRTA2, DNAH8, DNAJB4, DNAJC10, DNAJC12, DNAJC13, DNAJC15, DNAJC24, DNAJC3, DNAJC4, DNAJC5, DNM1L, DOCK11, DOCK8, DOT1L, DPH6, DPP7, DRC11, DRD3, DRG2, DSC1, DSC3, DSG1, DTL, DUSP5, DYNC1I2, DYRK3, DZIP3, E2F2, E2F4, E2F5, EARS2, EBAG9, ECE1, ECHDC1, ECHDC3, ECI2, ECT2, EDEM3, EFCAB12, EFCAB14, EHD4, EHMT1, EIF3H, EIF4G1, EIF4G3, EIF5, EIF5A, ELK3, ELK4, ELL3, ELMO1, ELOA, ELP4, EMB, EMC6, EMD, ENDOU, ENHO, ENO2, ENPP6, EPSTI1, ERAP2, ERC1, ERCC1, ERF, ERICH1, ERP44, ERV3-1, ESCO1, ESCO2, ETFB, ETFBKMT, ETNK1, ETS1, ETS2, ETV2, EVL, EXOC4, EXOSC8, EYA3, F13A1, FAABTP, FAAP100, FAAP20, FAF1, FAM107B, FAM110A, FAM117B, FAM167A, FAM168B, FAM194C, FAM53A, FAM53B, FANCI, FASN, FBXL14, FBXL4, FBXO10, FBXO11, FBXO16, FBXO40, FBXO48, FBXW11, FBXW7, FBXW8, FCHO1, FCHSD2, FCRL2, FCRL3, FCRL5, FDFT1, FDX1, FEZ1, FGFR1OP2, FGFR4, FHIT, FILIP1L, FIRRM, FKBP5, FKBP8, FLOT2, FLT3LG, FMC1, FMNL3, FMR1, FNBP1, FOSB, FOXK2, FOXO1, FOXO3, FOXP1, FRAT2, FRRS1, FSCB, FURIN, FUT8, FYCO1, FZD3, GAB2, GADD45B, GALNT2, GALNT8, GANC, GARIN6, GAS7, GASK1A, GBA1, GCFC2, GCNT1, GCNT2, GDE1, GDI2, GEMIN8, GID8, GIGYF1, GIMAP2, GIN1, GINS2, GJB7, GJD4, GLB1, GLCCI1, GLIPR1, GLRA3, GLRX2, GLUD1, GLYATL1B, GNAI2, GNAS, GNB1L, GNG2, GNG7, GOLIM4, GOLM2, GOT2, GPAM, GPBP1, GPD1L, GPER1, GPI, GPR108, GPR149, GPR174, GPR180, GPR19, GPR22, GPR65, GPR84, GRAMD1B, GRAMD1C, GRAMD4, GRB2, GRID1, GRIN1, GRIN3A, GSDMD, GSE1, GSTA4, GSTCD, GSTZ1, GTF3A, GTF3C4, GUK1, GYPC, H1-0, H1-3, H2AC21, H2BC4, H3C12, H4C13, H4C16, H4C3, H4C8, HADH, HAO1, HAPSTR1, HASPIN, HAUS3, HBP1, HDAC10, HDIP1, HECA, HECTD1, HELLS, HENMT1, HESX1, HFE, HGSNAT, HHEX, HIC1, HIKESHI, HINT1, HIPK3, HIVEP1, HIVEP2, HK1, HK2, HLA-DOA, HLA-DOB, HLA-DPA1, HLA-DPB1, HLA-DQA1, HLA-DRA, HLA-DRB1, HLA-DRB5, HMGB1, HMGB2, HMGXB3, HMMR, HMOX1, HNRNPL, HNRNPLL, HNRNPU, HSD17B12, HSDL1, HSF1, HSPA13, HSPA1B, HSPA4, HTD2, HTRA4, HVCN1, ICA1, ICOSLG, ID3, IDH1, IDUA, IER2, IFI16, IFIT5, IFNAR2, IFT20, IFT52, IFT54, IFT80, IKBKE, IKZF5, IL12RB1, IL19, IL4R, ILDR1, IMMP2L, IMPDH1, ING1, INHBE, INPP4A, INPP5A, INPPL1, INSIG1, INTS1, IQCB1, IQGAP1, IQGAP3, IQSEC1, IRF1, IRF2, IRF2BP2, IRS1, ITFG1, ITGA1, ITGA4, ITGB1, ITGB2, ITGBL1, ITIH5, ITM2C, ITPR2, ITPRID2, JADE1, JAGN1, JAK3, JAKMIP2, JMJD1C, KANSL1L, KATNAL1, KBTBD8, KCMF1, KCNIP2, KCNMA1, KCNN4, KCTD5, KCTD6, KDM2B, KDM4C, KDM5A, KDM6B, KHDRBS2, KHNYN, KIAA0319L, KIAA0930, KIAA1586, KIAA1958, KIAA2013, KICS2, KIZ, KLC2, KLF12, KLF13, KLF16, KLF6, KLHDC2, KLHL14, KLHL2, KLHL27, KPNA2, KTN1, KXD1, KYNU, L3MBTL2, LAMC1, LAMP3, LANCL1, LAP3, LARGE1, LARGE2, LARP4, LBR, LDLR, LDLRAD4, LDLRAP1, LEKR1, LEMD2, LENG1, LENG9, LEO1, LETM2, LHFPL2, LHPP, LIMA1, LIMS1, LIN9, LITAF, LIX1L, LMNB2, LNP1, LNPEP, LNPK, LOC102723996, LOC102724560, LOC124906010, LONP1, LPCAT4, LPIN2, LPP, LRCH1, LRP8, LRRC32, LRRC56, LRRC58, LRRC8D, LRRFIP1, LRTM2, LSM4, LSM8, LSP1, LTA, LTA4H, LY96, LYL1, LYN, LYRM7, LYSMD3, LYSMD4, LYZ, MACC1, MAD2L1, MAN1A2, MANEA, MAP1LC3B2, MAP1S, MAP2K7, MAP3K3, MAP3K8, MAP4K2, MAP4K3, MAP4K4, MAP9, MAPK8IP3, MAPKAPK2, MARCHF1, MAX, MBD1, MBD6, MBNL2, MBP, MBTD1, MCOLN2, MCPH1, MCRIP1, MCTP2, MDGA1, MEAK7, MED13L, MED15, MED18, MED20, MED30, MED7, MEF2A, MEF2C, MEIS2, MELK, MEMO1, METAP1D, METTL14, METTL2B, METTL9, MFAP5, MFSD2A, MGAT5, MIA2, MIB1, MICAL3, MICU2, MIDN, MIEF1, MIEF2, MIER1, MIER3, MINPP1, MIOS, MLEC, MLLT10, MLLT11, MMAA, MMP11, MMP15, MMP9, MOAP1, MOB1B, MOB2, MOGAT1, MOK, MPC1, MPEG1, MPG, MPZ, MPZL1, MPZL3, MRFAP1L1, MRGBP, MRM1, MRPL3, MRPL36, MRPS18A, MRTFA, MS4A12, MTA3, MTERF4, MTF2, MTFP1, MTG1, MTIF3, MTM1, MTPAP, MTPN, MTR, MTRF1, MTSS1, MTTP, MTURN, MTUS2, MUS81, MVB12A, MXI1, MYBBP1A, MYBPHL, MYCBP2, MYD88, MYL10, MYL2, MYLIP, MYLK3, MYO18A, MYO5A, MZB1, N4BP2L1, NABP1, NADSYN1, NAF1, NAGK, NAMPT, NANS, NAPB, NARS1, NCF2, NCKIPSD, NCOA1, NCOA2, NCOA7, NCOR2, NDRG4, NDUFAF5, NDUFAF8, NEDD4L, NEDD9, NEK6, NEK7, NELL2, NEMP2, NET1, NEURL4, NFASC, NFATC1, NFATC2IP, NFATC3, NFE2L2, NFE2L3, NFIB, NFKB2, NFKBIB, NFKBIZ, NFXL1, NGRN, NIN, NINJ2, NIPA1, NIPAL3, NIPSNAP3B, NKRF, NLRP2, NLRP7, NME5, NMNAT1, NMUR1, NOP14, NPC1, NPIPB2, NPTN, NR1H3, NR3C1, NR5A2, NRBF2, NRL, NRP2, NRXN1, NSD3, NSMAF, NSMCE2, NSMCE3, NSUN4, NSUN6, NUAK2, NUB1, NUDT15, NUDT19, NUDT3, NUDT4, NUDT7, NUDT8, NUMB, NUP133, NUP160, NUP50, NUP62CL, NWD1, OCEL1, OGN, OLIG3, OR6P1, ORAI3, ORC1, ORC5, ORC6, ORM2, ORMDL3, OSBPL10, OSBPL3, OSER1, OST4, OTUD4, OTULIN, OXR1, P2RX5, PACC1, PAIP2B, PALLD, PALS2, PAM, PANK1, PAPOLG, PAPSS1, PAQR7, PARL, PARP11, PARP14, PARP16, PARP4, PARP8, PARP9, PARPBP, PARVG, PAX5, PCDH19, PCDHGB3, PCDHGC3, PCF11, PCNX1, PCSK5, PDCD7, PDCL, PDE4C, PDE4D, PDE8A, PDIK1L, PDK3, PDLIM5, PDRG1, PDS5A, PDS5B, PELI3, PER1, PET117, PEX1, PEX14, PEX26, PEX3, PFKFB3, PFN1, PGBD2, PHACTR4, PHF10, PHF14, PHF20L1, PHIP, PHLDB3, PHLPP1, PHTF1, PIAS1, PICALM, PIF1, PIGN, PIGS, PIK3C2A, PIK3C2B, PIK3CD, PIK3IP1, PIK3R2, PIM3, PIP4K2B, PIP5K1B, PITPNC1, PITPNM1, PITPNM2, PITX2, PLA2G12A, PLAGL1, PLCG2, PLEC, PLEKHA2, PLEKHA5, PLEKHF2, PLEKHH3, PLOD1, PLP2, PLS1, PLXNC1, PM20D2, PMEPA1, PMS2, PNKD, PNN, PNOC, PNRC1, POF1B, POLI, POLQ, POLR3GL, POU2F1, PPA2, PPARGC1A, PPCDC, PPFIBP2, PPIF, PPM1A, PPM1K, PPP1CA, PPP1CB, PPP1R10, PPP1R15A, PPP1R15B, PPP1R16A, PPP1R16B, PPP1R1C, PPP1R2B, PPP2R1B, PPP2R5B, PPP2R5C, PPP2R5E, PPP3CC, PPP3R1, PPP4R1, PPTC7, PRAG1, PRCD, PRCP, PRDM10, PRDM14, PRDM15, PRDM2, PRDM4, PRKAA1, PRKAB1, PRKACB, PRKAR1A, PRKCA, PRKCB, PRKD3, PRNP, PROSER1, PRR7, PRXL2A, PRXL2B, PSD4, PSMB9, PSMC4, PSMG3, PSPH, PTAFR, PTBP2, PTGIS, PTK2, PTMS, PTP4A2, PTPN22, PTPN6, PTPRC, PTPRCAP, PTPRJ, PTTG1IP, PUM1, PURA, PUS10, PXK, PXYLP1, PYGM, PYROXD1, QDPR, QPCT, QPRT, QSER1, QTMAN, R3HCC1L, RAB11FIP4, RAB1A, RAB21, RAB27A, RAB28, RAB40C, RAB5IF, RABAC1, RABGAP1L, RAC2, RAD21, RAD52, RAF1, RAI1, RALA, RALGAPA1, RALGPS2, RAN, RANBP10, RANBP9, RAPGEF1, RAPGEF6, RASA2, RASSF7, RB1, RBAK, RBCK1, RBFOX2, RBM15B, RBM26, RBM39, RBPJ, RCHY1, RCOR1, REEP4, RELL2, RERE, REST, RETSAT, RFC1, RFC3, RFESD, RFFL, RFTN1, RFX3, RFXAP, RGCC, RGS10, RGS14, RGS18, RGS20, RGS3, RHBDD1, RHOBTB2, RHOF, RHOH, RIC8B, RIPOR2, RLF, RMDN2, RMI1, RMI2, RNASEL, RNF112, RNF113A, RNF144B, RNF145, RNF187, RNF19B, RNF24, RNF40, RNLS, RNPEP, ROCK1, RP9, RPA1, RPA3, RPA4, RPAP1, RPAP3, RPL37A, RPRD1B, RPRM, RPS27L, RPS6KB1, RPS6KB2, RPS6KC1, RPUSD2, RRP12, RRP15, RSL24D1, RSPH3, RTN4, RTN4IP1, RUFY3, RUNX1, RUNX2, RUVBL1, S100A11, S1PR4, SAMD10, SAMD4A, SAP30, SARS1, SART3, SAXO6, SCAMP1, SCAMP5, SCD, SCD5, SCLT1, SCMH1, SCML4, SDK1, SDR42E1, SEC11C, SEC14L2, SEC63, SECISBP2L, SEMA4B, SEPTIN1, SEPTIN6, SERPINA9, SERPINB6, SERPINB9, SERPINF1, SERTAD2, SETD1B, SETD3, SF3A3, SF3B2, SFI1, SFMBT2, SGF29, SGK3, SGO1, SGTB, SH3GL1, SHCBP1, SHF, SHLD1, SHMT2, SHPRH, SIAH1, SIGMAR1, SIK3, SIPA1L1, SIPA1L3, SIX4, SKAP2, SKIDA1, SLA, SLAMF1, SLC10A2, SLC11A2, SLC12A7, SLC15A4, SLC16A7, SLC22A23, SLC23A2, SLC25A1, SLC25A19, SLC25A22, SLC25A23, SLC25A26, SLC25A27, SLC25A37, SLC25A40, SLC25A45, SLC25A51, SLC26A6, SLC2A3, SLC2A5, SLC30A7, SLC31A1, SLC35A1, SLC35C1, SLC35D1, SLC35F6, SLC37A1, SLC38A2, SLC39A10, SLC39A9, SLC3A2, SLC43A1, SLC45A3, SLC4A3, SLC4A7, SLC50A1, SLC6A9, SLC7A11, SLC7A5, SLC9A7, SLC9A9, SLC9B1, SLITRK5, SLX4, SLX4IP, SMAD2, SMAD3, SMAD5, SMAD9, SMAGP, SMAP2, SMARCC1, SMG5, SMG6, SMIM13, SMIM30, SMIM32, SMNDC1, SMYD2, SNAI2, SNAPC2, SNAPC3, SNRK, SNRNP27, SNRPB2, SNTB2, SNX10, SNX13, SNX17, SNX29, SOAT1, SORBS3, SORL1, SOWAHD, SP140L, SPACA9, SPAG4, SPARCL1, SPATA12, SPATA18, SPCS3, SPIN1, SPIN4, SPMIP7, SPPL3, SPRED1, SPRED2, SPSB1, SPTBN1, SPTLC2, SQSTM1, SREBF1, SREK1IP1, SRFBP1, SRGAP1, SRGN, SRL, SRPK2, SRPX, SRRM1, SRRM2, SRSF3, SRSF8, SS18L2, SSH1, SSH2, SSX2IP, ST13, ST18, ST3GAL1, ST8SIA4, ST8SIA5, STAC3, STAG1, STAM, STAP1, STARD13, STEAP1B, STK17A, STK24, STN1, STS, STX18, SUB1, SUCO, SUDS3, SULF2, SUMF2, SUN1, SUSD2, SYBU, SYF2, SYK, SYNE2, SYNE3, SYNGR1, SYPL1, SYT16, SYT17, SYT7, SYTL1, SYTL2, SZRD1, TACC1, TAF4B, TAF7, TAGAP, TANK, TAOK3, TAPT1, TARBP1, TASL, TATDN1, TBC1D22A, TBC1D24, TBC1D5, TBCC, TBL1XR1, TBX21, TCAIM, TCF12, TCF20, TCF3, TCHP, TCTN1, TDP2, TDRD6, TEC, TESPA1, TET1, TET3, TEX101, TEX13C, TEX44, TEX9, TFAP4, TFB1M, TFCP2, TGFBRAP1, THAP1, THAP11, THAP4, THAP7, THOC2, THUMPD1, THUMPD3, THY1, TIAM2, TICRR, TIGIT, TK2, TLE4, TLE5, TLK2, TLR1, TLR4, TLR6, TM2D3, TM7SF3, TM9SF1, TM9SF4, TMBIM1, TMCC1, TMED7-TICAM2, TMED8, TMEM106A, TMEM116, TMEM120B, TMEM131, TMEM131L, TMEM135, TMEM140, TMEM154, TMEM161B, TMEM163, TMEM170B, TMEM179B, TMEM184B, TMEM185B, TMEM201, TMEM229B, TMEM235, TMEM255A, TMEM38B, TMEM40, TMEM52B, TMEM70, TMSB4X, TMUB1, TNFAIP3, TNFAIP8, TNFRSF10B, TNFRSF14, TNFRSF17, TNFSF9, TNIP1, TNK1, TNPO1, TNRC6B, TNRC6C, TNS3, TOGARAM1, TOR4A, TOX, TP53INP1, TP73, TPM4, TPMT, TPP2, TRABD2A, TRAF3, TRAF3IP2, TRAK1, TRAPPC8, TRAPPC9, TREML2, TRERF1, TRIB1, TRIB3, TRIM11, TRIM25, TRIM27, TRIM28, TRIM32, TRIM34, TRIM69, TRIOBP, TRIP12, TRMT1L, TRMT2B, TSC22D2, TSC22D3, TSEN15, TSLIG3A, TSN, TSPAN14, TSPAN18, TSPAN3, TSPAN32, TSPYL1, TSSK1B, TTBK2, TTC13, TTC3, TTC33, TTK, TTR, TUBA1C, TUBGCP4, TXK, TXLNG, TXNRD1, TXNRD2, TYSND1, TYW2, U2AF2, UBAC2, UBALD1, UBALD2, UBASH3B, UBE2D3, UBE2E1, UBE2G1, UBE2J1, UBE2N, UBE2O, UBE2Q1, UBTD2, UCP2, UFL1, UGCG, UGDH, UIMC1, UNK, UPF2, UQCC2, UQCR11, UQCRC1, URI1, USF3, USO1, USP2, USP3, USP30, USP32, USP33, USP44, USP47, USP48, USP49, USP6NL, UTP6, UVRAG, UVSSA, VAMP4, VAPB, VEGFA, VILL, VOPP1, VPS28, VPS35, VPS54, VPS72, VWA8, VXN, WAPL, WBP11, WDFY2, WDR11, WDR27, WDR44, WDR81, WDTC1, WHAMM, WIPI1, WNK1, WNT10A, WNT5A, WWP1, XCR1, XKR6, XRCC4, XRN1, YBEY, YIPF6, YTHDC2, YTHDF2, YY1, ZBTB10, ZBTB11, ZBTB17, ZBTB20, ZBTB24, ZBTB33, ZBTB35, ZBTB38, ZBTB41, ZBTB7A, ZC3H15, ZCCHC7, ZDHHC6, ZFAND1, ZFAND4, ZFAT, ZFP36, ZFP36L2, ZFP57, ZFP69, ZFR, ZHX1, ZKSCAN4, ZMAT2, ZMAT3, ZMIZ2, ZNF10, ZNF148, ZNF154, ZNF184, ZNF189, ZNF200, ZNF212, ZNF215, ZNF250, ZNF251, ZNF253, ZNF274, ZNF324, ZNF394, ZNF395, ZNF44, ZNF441, ZNF446, ZNF48, ZNF513, ZNF521, ZNF525, ZNF532, ZNF543, ZNF558, ZNF568, ZNF570, ZNF592, ZNF595, ZNF609, ZNF615, ZNF619, ZNF649, ZNF652, ZNF671, ZNF689, ZNF691, ZNF718, ZNF778, ZNF783, ZNF786, ZNF81, ZNF813, ZNF827, ZNF831, ZNF843, ZNF860, ZNF91, ZNRF2, ZSCAN2, ZSCAN22
